Paper: PMC11796484
Gene lists read by software from the paper's tables and supplementary files (Rummagene). Names were converted to human gene symbols, whatever the organism studied; row order is not kept.

Column: xmed-v6-e50712-s004.docx-0-Table_S1_Gene_functions_at_breast_cancer_breakpoints_clustered_around_breakpoints_in_EBV-associated_cancers_GC_BL_and_NPC
Genes (21): BRCA1, CCND1, CCNE2, CHRAC1, CNTROB, COX6C, CTC1, ESRP1, FAAP100, FADD, FBXO2, IRF4, MED9, MYC, PAG1, PDP1, PERP, SMARCE1, TNFAIP3, TP53INP1, WRNIP1
